Paper: PMC10777066 (part 5 of 6)
Source: Rummagene, which extracts columns of genes from supplementary tables. Genes are given as human symbols even where the study used another organism, and not in the table's order.

Column: mmc3.xlsx-P-HCM_down-regulation-Data_S2_The_differentially_expressed_genes_of_adult_and_pediatric_hypertrophic_cardiomyopathy_normal_Related_to_STAR_Methods
Caption: both A-HCM and P-HCM patients. The DEGs of the various phenotypes are listed in **Data S2**  Data S2. The differentially expressed genes of adult and pediatric hypertrophic cardiomyopathy/normal
Genes (499): ABCA6 ABCA9 ABCC6 ACER2 ACKR4 ACSF2 ADAM11 ADAMTS15 ADAMTS19 ADAMTS2 ADAMTS3 ADAMTS5 ADAMTS7 ADCY1 ADCY2 ADGRG6 ADGRL1 ADH1B ADRA1B ADRB1 ADRB2 AGBL1 AGTR1 AGTR2 AKAP7 AKR1C1 AKR1C2 AKR1C8 ALCAM ALDH1A1 ALOX12B AMIGO2 AMZ1 ANGPT1 ANKRD20A1 ANKRD63 ANO2 ANO4 ANPEP AOX1 APBA1 AQP4 AQP5 ARHGAP28 ARHGEF5 ARL4D ASB4 ASPG ASXL3 ATP2A2 B3GALT2 BAIAP2L1 BAIAP2L2 BCAT1 BCHE BHLHE23 BMF BMPER BRINP2 C10orf105 C17orf107 C17orf113 C1QL1 C1QTNF6 C3 C7 CA14 CACNA1D CACNA1G CACNA2D2 CACNB2 CACNG4 CAMK1D CAMK1G CAPN14 CASKIN1 CASP6 CASTOR2 CBLN2 CCBE1 CCDC152 CCDC163 CCDC28B CCDC34 CCDC38 CD109 CD163L1 CDCA7L CDH7 CDK20 CDON CDS1 CEL CELF4 CELF6 CEMIP CENPV CFAP77 CFD CHAD CHADL CHDH CHODL CIB2 CIDEA CILP2 CIMAP3 CITED2 CKB CLDN11 CLEC2D CLEC3B CLN3 CNTFR CNTN1 CNTN3 CNTNAP2 CNTNAP3 CNTNAP3B CNTNAP3C COL1A1 COL25A1 COL26A1 COL3A1 COL5A1 COL6A6 COLEC11 CORIN CORO2B CPNE5 CPXM1 CRIP1 CRMP1 CXCR2 CYP26B1 DAPK1 DCLK1 DCST2 DGKI DHRS7C DIRAS3 DNAH11 DNAH14 DNAH3 DNAI3 DNAI7 DNAJC6 DNALI1 DNER DPT DRD5 DSC3 EDN1 EFHC2 EFNB3 EHF EIF4EBP1 ELN ENG ENOSF1 ENTPD8 ENTREP2 EPB41L3 ERBB4 ESRP1 EXPH5 FAAH FAAH2 FAIM2 FAM216B FAM240C FAM81B FBLN1 FBLN7 FBXO17 FCN3 FGF10 FGF12 FGF7 FGFR2 FGFR4 FLRT2 FNDC5 FOS FOSB FOXD1 FRAS1 FREM1 FRMD1 FST GALNT5 GAREM1 GAS1 GASK1A GDNF GFRA1 GFRA3 GHR GLP2R GPC3 GPR183 GPR83 GRB14 GRB7 GRHL3 GRIP1 GULP1 GVQW3 HBG2 HCN1 HGFAC HHIP HOOK1 HS3ST1 HSPB3 HTR2A HYLS1 ICAM5 IFT122 IGDCC4 IGFBP1 IGSF10 IGSF11 IGSF9 IHO1 IL12RB2 IL17RB IL1R1 IL33R IL5RA IL6 IL6R INHA INSYN2B IRS4 ISLR2 ITGA2B ITLN2 ITPRIPL1 KCND3 KCNH3 KCNH7 KCNIP2 KCNK12 KCNK13 KHDC1 KIAA0408 KISS1 KLF8 KLHDC3 KLHL32 KRT18 KRT74 L3MBTL4 LAPTM4B LDOC1 LEPR LGR4 LGR5 LGR6 LINGO2 LIPI LMAN1L LMO3 LMX1B LONRF3 LOX LPAR1 LPAR3 LPAR4 LPCAT4 LRATD2 LRMDA LRP2BP LRRC17 LRRC7 LRRN3 LSAMP LTK LYPD6 MACROD2 MALRD1 MAP3K8 MAP7D2 MAPK10 MARCHF11 MARVELD2 MATCAP2 MATN2 MATN4 MBOAT1 MC1R MCHR1 MCOLN3 ME1 MEGF6 MEI4 MEIOSIN MEX3B MFAP2 MGST1 MLF1 MMP16 MMP19 MMP2 MPP3 MRO MRPS6 MT3 MTARC2 MTSS1 MUSK MYH6 MYL4 MYL7 MYLK3 MYLK4 MZT2A NAALAD2 NEGR1 NINL NME9 NMNAT2 NMUR1 NOSTRIN NOXA1 NPPC NREP NRG1 NRG3 NSG1 NSUN7 NTM NTRK2 NUDT14 OMG OPRK1 OSR1 OTC PABPC5 PAM PCARE PCMTD2 PCYT1B PDE2A PDE4B PDE4D PDGFRA PEG10 PGCKA1 PHKG1 PI15 PINLYP PITPNC1 PKHD1L1 PLA2G12B PLCH1 PLCXD1 PLEKHG4 PLPPR3 PLXNC1 PNMA3 PNMA6A POF1B POMC PPFIA2 PPIL6 PPP1R1A PPP1R1B PRDM8 PRMT8 PRR36 PRRG3 PRRT2 PTDSS1 PTGDS PTGS1 PTHLH PTPRS QPRT QRICH2 RAB11FIP1 RAB17 RALGPS2 RAP1GAP RARRES2 RBFOX1 REELD1 RFX2 RGPD5 RGS9 ROBO2 ROR2 RPS6KA6 SACK1B SALL1 SALL3 SAMD5 SCAND3 SCML2 SCT SCTR SDK1 SDR42E1 SELP SEMA3A SERPIND1 SGCD SH3BP4 SH3KBP1 SH3TC2 SHISA7 SHISA8 SHOX2 SIK1 SKIDA1 SLC15A2 SLC27A6 SLC29A2 SLC29A4 SLC38A4 SLC39A8 SLC5A1 SLC6A4 SLC9A9 SLIT3 SMIM10L2A SMIM5 SMO SMOC1 SNAP91 SNX22 SOSTDC1 SOX11 SOX5 SPATA17 SPDYE6 SRGAP2B SRPX SSUH2 ST8SIA6 STRA6 STRIP2 SULT1C4 SYT2 TBX20 TBX5 TCF21 TDRD10 TEKT2 TENT5C TET1 TEX35 TFPI2 TGFA TGFBR3 TGFBR3L TIAM1 TKTL1 TMEFF2 TMEM100 TMEM108 TMEM132C TMEM163 TMEM272 TMEM37 TMEM40 TMT1B TNFRSF13C TOGARAM2 TOP3B TRHDE TRMT9B TRO TRPC5 TULP3 TWIST2 TYRO3 UAP1L1 UBXN10 UST UTS2R VANGL2 VASH2 VWDE WASHC2A WDR90 WHRN WNT2 WNT5A WNT9B XYLT1 ZFHX4 ZNF385B ZNF497 ZNF608 ZNF711 ZNF804B ZNF850

Column: mmc3.xlsx-P-HCM_down-regulation-Unnamed_4
Caption: both A-HCM and P-HCM patients. The DEGs of the various phenotypes are listed in **Data S2**  Data S2. The differentially expressed genes of adult and pediatric hypertrophic cardiomyopathy/normal
Genes (500): ABCA6 ABCA9 ABCC6 ACER2 ACKR4 ACSF2 ADAM11 ADAMTS15 ADAMTS19 ADAMTS2 ADAMTS3 ADAMTS5 ADAMTS7 ADCY1 ADCY2 ADGRG6 ADGRL1 ADH1B ADRA1B ADRB1 ADRB2 AGBL1 AGTR1 AGTR2 AKAP7 AKR1C1 AKR1C2 AKR1C8 ALCAM ALDH1A1 ALOX12B AMIGO2 AMZ1 ANGPT1 ANKRD20A1 ANKRD63 ANO2 ANO4 ANPEP AOX1 APBA1 AQP4 AQP5 ARHGAP28 ARHGEF5 ARL4D ASB4 ASPG ASXL3 ATP2A2 B3GALT2 BAIAP2L1 BAIAP2L2 BCAT1 BCHE BHLHE23 BMF BMPER BRINP2 C10orf105 C17orf107 C17orf113 C1QL1 C1QTNF6 C3 C7 CA14 CACNA1D CACNA1G CACNA2D2 CACNB2 CACNG4 CAMK1D CAMK1G CAPN14 CASKIN1 CASP6 CASTOR2 CBLN2 CCBE1 CCDC152 CCDC163 CCDC28B CCDC34 CCDC38 CD109 CD163L1 CDCA7L CDH7 CDK20 CDON CDS1 CEL CELF4 CELF6 CEMIP CENPV CFAP77 CFD CHAD CHADL CHDH CHODL CIB2 CIDEA CILP2 CIMAP3 CITED2 CKB CLDN11 CLEC2D CLEC3B CLN3 CNTFR CNTN1 CNTN3 CNTNAP2 CNTNAP3 CNTNAP3B CNTNAP3C COL1A1 COL25A1 COL26A1 COL3A1 COL5A1 COL6A6 COLEC11 CORIN CORO2B CPNE5 CPXM1 CRIP1 CRMP1 CXCR2 CYP26B1 DAPK1 DCLK1 DCST2 DGKI DHRS7C DIRAS3 DNAH11 DNAH14 DNAH3 DNAI3 DNAI7 DNAJC6 DNALI1 DNER DPT DRD5 DSC3 EDN1 EFHC2 EFNB3 EHF EIF4EBP1 ELN ENG ENOSF1 ENTPD8 ENTREP2 EPB41L3 ERBB4 ESRP1 EXPH5 FAAH FAAH2 FAIM2 FAM216B FAM240C FAM81B FBLN1 FBLN7 FBXO17 FCN3 FGF10 FGF12 FGF7 FGFR2 FGFR4 FLRT2 FNDC5 FOS FOSB FOXD1 FRAS1 FREM1 FRMD1 FST GALNT5 GAREM1 GAS1 GASK1A GDNF GFRA1 GFRA3 GHR GLP2R GPC3 GPR183 GPR83 GRB14 GRB7 GRHL3 GRIP1 GULP1 GVQW3 HBG2 HCN1 HGFAC HHIP HOOK1 HS3ST1 HSPB3 HTR2A HYLS1 ICAM5 IFT122 IGDCC4 IGFBP1 IGSF10 IGSF11 IGSF9 IHO1 IL12RB2 IL17RB IL1R1 IL33R IL5RA IL6 IL6R INHA INSYN2B IRS4 ISLR2 ITGA2B ITLN2 ITPRIPL1 KCND3 KCNH3 KCNH7 KCNIP2 KCNK12 KCNK13 KHDC1 KIAA0408 KISS1 KLF8 KLHDC3 KLHL32 KRT18 KRT74 L3MBTL4 LAPTM4B LDOC1 LEPR LGR4 LGR5 LGR6 LINGO2 LIPI LMAN1L LMO3 LMX1B LONRF3 LOX LPAR1 LPAR3 LPAR4 LPCAT4 LRATD2 LRMDA LRP2BP LRRC17 LRRC7 LRRN3 LSAMP LTK LYPD6 MACROD2 MALRD1 MAP3K8 MAP7D2 MAPK10 MARCHF11 MARVELD2 MATCAP2 MATN2 MATN4 MBOAT1 MC1R MCHR1 MCOLN3 ME1 MEGF6 MEI4 MEIOSIN MEX3B MFAP2 MGST1 MLF1 MMP16 MMP19 MMP2 MPP3 MRO MRPS6 MT3 MTARC2 MTSS1 MUSK MYH6 MYL4 MYL7 MYLK3 MYLK4 MZT2A NAALAD2 NEGR1 NINL NME9 NMNAT2 NMUR1 NOSTRIN NOXA1 NPPC NREP NRG1 NRG3 NSG1 NSUN7 NTM NTRK2 NUDT14 OMG OPRK1 OSR1 OTC PABPC5 PAK6 PAM PCARE PCMTD2 PCYT1B PDE2A PDE4B PDE4D PDGFRA PEG10 PGCKA1 PHKG1 PI15 PINLYP PITPNC1 PKHD1L1 PLA2G12B PLCH1 PLCXD1 PLEKHG4 PLPPR3 PLXNC1 PNMA3 PNMA6A POF1B POMC PPFIA2 PPIL6 PPP1R1A PPP1R1B PRDM8 PRMT8 PRR36 PRRG3 PRRT2 PTDSS1 PTGDS PTGS1 PTHLH PTPRS QPRT QRICH2 RAB11FIP1 RAB17 RALGPS2 RAP1GAP RARRES2 RBFOX1 REELD1 RFX2 RGPD5 RGS9 ROBO2 ROR2 RPS6KA6 SACK1B SALL1 SALL3 SAMD5 SCAND3 SCML2 SCT SCTR SDK1 SDR42E1 SELP SEMA3A SERPIND1 SGCD SH3BP4 SH3KBP1 SH3TC2 SHISA7 SHISA8 SHOX2 SIK1 SKIDA1 SLC15A2 SLC27A6 SLC29A2 SLC29A4 SLC38A4 SLC39A8 SLC5A1 SLC6A4 SLC9A9 SLIT3 SMIM10L2A SMIM5 SMO SMOC1 SNAP91 SNX22 SOSTDC1 SOX11 SOX5 SPATA17 SPDYE6 SRGAP2B SRPX SSUH2 ST8SIA6 STRA6 STRIP2 SULT1C4 SYT2 TBX20 TBX5 TCF21 TDRD10 TEKT2 TENT5C TET1 TEX35 TFPI2 TGFA TGFBR3 TGFBR3L TIAM1 TKTL1 TMEFF2 TMEM100 TMEM108 TMEM132C TMEM163 TMEM272 TMEM37 TMEM40 TMT1B TNFRSF13C TOGARAM2 TOP3B TRHDE TRMT9B TRO TRPC5 TULP3 TWIST2 TYRO3 UAP1L1 UBXN10 UST UTS2R VANGL2 VASH2 VWDE WASHC2A WDR90 WHRN WNT2 WNT5A WNT9B XYLT1 ZFHX4 ZNF385B ZNF497 ZNF608 ZNF711 ZNF804B ZNF850

Column: mmc3.xlsx-P-HCM_up-regulation-GeneID; mmc3.xlsx-P-HCM_up-regulation-gene_name
Caption: both A-HCM and P-HCM patients. The DEGs of the various phenotypes are listed in **Data S2**  Data S2. The differentially expressed genes of adult and pediatric hypertrophic cardiomyopathy/normal
Genes (486): A4GALT ACADM ACE2 ACTA1 ACTN2 ACYP2 ADAM19 ADAM22 ADAMTS8 ADAMTSL5 ADAP1 ADGRE2 AGMO ALDH1A3 ALDH1L1 AMPH ANGPT2 ANKRD1 ANKRD23 ANKRD33B ANKRD34C ANKS1B ANO1 ANXA4 APCDD1L APOD ARG2 ARHGAP22 ARHGEF28 ARMS2 ARRB2 ART1 ASB18 ASIP ASPHD2 ATP1A2 ATP1A4 ATP1B4 ATP6V1E2 ATRNL1 AZGP1 AZIN1 B3GALT5 BCL2 BDNF BHLHE41 BMP8A BMP8B C10orf71 C1orf116 C5AR1 CA3 CABP1 CACNA1H CAMK2N1 CBLN4 CCDC107 CCDC136 CCDC54 CCDC63 CCDC74A CCL11 CCND1 CCSER1 CD274 CD300E CD79B CDA CDC50B CDKN2B CEND1 CENPP CES1 CFAP251 CFAP61 CFL2 CHAC1 CHST2 CLEC4F CLEC5A CLIC5 CLU CMKLR1 CNKSR2 CNN1 COBL COCH COL10A1 COL22A1 COL8A1 COLEC10 CPED1 CREB5 CRIM1 CRLF1 CST1 CST2 CTLA4 CTXN1 CYB5R1 CYP1A1 CYP2J2 CYRIA CYSLTR2 CYSTM1 DAPL1 DCLK2 DDAH1 DDIT3 DEPTOR DES DGKG DHCR24 DIAPH1 DIO2 DLGAP1 DLL4 DNAH12 DNAJB4 DNAJB5 DNM3 DOCK5 DOK5 DOK7 DST DUSP4 DYNLT3 ECT2L EDARADD EDIL3 EDN3 EFHD1 EGLN3 EHBP1L1 EIF2AK3 ELOVL2 ELOVL7 ENAM ENC1 ENPP2 EPHX4 EPPK1 ESM1 ETV1 ETV4 EXOC6B EYA4 F2R F2RL1 F2RL2 F2RL3 FADS3 FAM133A FAM177A1 FAM180A FAM43B FAP FARP1 FCRLA FERMT1 FGF1 FGFBP2 FHL1 FHL3 FHL5 FILIP1L FLNC FMO1 FOXD2 FOXF2 FRMD7 FRRS1L FRZB FSD1L FSIP1 FSTL3 GABRA4 GABRB1 GABRD GALR1 GAS2 GDF11 GDF15 GDF3 GDF7 GFPT1 GLB1L2 GLDN GLT1D1 GPA33 GPC1 GPR176 GPR4 GRIA3 GRIP2 GRPR GUCA1C GUCY1B1 H2BC21 HAPLN3 HASPIN HBEGF HES4 HEYL HIGD1B HLA-DOB HMGA2 HOOK2 HSPA2 HSPA4 HSPA4L HSPB6 HTR1F HTR6 ICMT IER3 IFRD1 IGFBP2 IGSF9B INHBB INHBE INPP4B INPP5F IQCJ-SCHIP1 IQGAP2 IRAK2 IRX1 IRX2 ITGAV ITGBL1 IVNS1ABP JAK2 JPH2 KCNA4 KCNAB2 KCNH5 KCNJ4 KCNK10 KCNMB1 KCNN3 KIFAP3 KLC2 KLHL34 KLHL41 KRT80 LAD1 LARP6 LASP1NB LIPH LMOD1 LMOD2 LOXL4 LRRC1 LRRC20 LRRC38 LRRC49 LRTM3 LSMEM1 LSP1 LTBP2 LYPD1 LYPD5 LZTS1 MAFK MAP1A MAP2 MAP2K3 MAP3K7CL MAP4 MATN3 MCAM MCF2L2 MDFIC MET METTL1 MFGE8 MFN2 MICALL2 MKRN2OS MLLT11 MME MOCOS MPV17L2 MT1E MXRA5 MXRA7 MYEF2 MYL12A MYO16 MYO18B MYO1D MYOM1 MYOT MYOZ3 MYPN NAT1 NES NOTCH2NLR NOTCH3 NPPB NPR3 NR0B2 NRG2 NTNG2 NUDT16 NUP188 NXPH4 ODAD3 OLFML2A ORMDL3 OSBPL6 OSGIN1 OXCT1 P2RX3 P2RX5 P3H3 PACS1 PACSIN1 PACSIN3 PAG1 PALM3 PANX1 PCDHGA2 PCDHGA3 PCNX4 PCYT2 PDE10A PDE1C PDE5A PDGFRL PDP1 PENK PFKFB2 PGF PGPEP1L PHLDA1 PHLDA3 PLAAT1 PLCE1 PLEKHA4 PLEKHB1 PLEKHH2 PLEKHO1 PLPPR5 PLS1 PNPT1 PODNL1 POLR1E PPFIA4 PPM1J PRG4 PRKCA PROS1 PRR16 PSORS1C1 PTCH2 PTPN11 PTPRE PTPRH QTGAL RAB15 RAB6B RASD2 RCAN1 RGMA RGS5 RICTOR RIN3 RPS6KL1 RRAS RRAS2 RTN4RL2 RUBCN RUNX2 RXFP2 RXRG S100A2 S1PR5 SAMD12 SATB2 SBK1 SCN2B SCN4B SCRT1 SCUBE2 SDK2 SEL1L2 SERPINF1 SERPINI1 SEZ6L SH2B3 SHC4 SHISA9 SLC1A4 SLC26A4 SLC30A2 SLC43A3 SLC45A4 SLC51B SLC6A17 SLC6A3 SLC7A1 SLC7A2 SLC8A2 SLITRK4 SLMAP SMOC2 SMYD2 SNCA SNCG SOBP SORBS1 SPON2 SPP1 SPRED3 SPRY4 SRPX2 ST3GAL6 ST6GALNAC4 STC1 STC2 STK17A STK38L STUM STYXL2 SVIL SVOP SYNM SYNPO2 SYNPO2L SYT1 SYT12 SYTL5 TBC1D30 TCAF2 TCAP TEAD3 TEC TENM4 TGFB2 THBS4 THY1 TINCR TMEM140 TMEM229B TMEM233 TMEM273 TNFRSF11B TNFRSF12A TNFRSF4 TNNT1 TPD52L1 TSPAN11 TTC39A TTC39C TUBA4A TYRP1 UCK2 UNC5B URB1 VARS1 VGLL2 VSX1 VWA7 WDPCP WDR31 WFDC2 WIPF3 WIPI1 WNT4 XG XIRP1 XIRP2 XK XPR1 YAF2 YBX3 ZNF106 ZNF208 ZNF541 ZNF676 ZNF727 ZNF728 ZNF774 ZP1 ZSCAN20

Column: mmc3.xlsx-A-HCM_down-regulation-GeneID
Caption: both A-HCM and P-HCM patients. The DEGs of the various phenotypes are listed in **Data S2**  Data S2. The differentially expressed genes of adult and pediatric hypertrophic cardiomyopathy/normal
Genes (999): AAMDC AASDHPPT AASS ABAT ABCA5 ABCC5 ABCC9 ABCD3 ABHD10 ABHD14A ACAA2 ACACB ACADVL ACAP3 ACAT1 ACOT13 ACSF2 ACSL1 ACSL3 ADAM11 ADAM23 ADAMTS7 ADAMTSL4 ADCY4 ADCY6 ADCYAP1R1 ADGRD1 ADHFE1 ADK ADRB1 ADRB2 ADSS1 AFG1L AGK AGPAT3 AGTPBP1 AIFM1 AIG1 AK6 AKAP1 AKAP19 AKAP6 AKAP9 ALAS1 ALDH1L1 ALDH5A1 ALDH6A1 ALDH7A1 ALDOA ALDOC ALPK2 ALS2CL AMD1 ANK1 ANKRD18A ANKRD26 ANO5 APBB1 APOBEC2 APOO AQP4 AQP7 AR ARMC2 ART3 ASB10 ASB11 ASB15 ASB4 ASPSCR1 ASXL3 ATAD1 ATAD3A ATP1A3 ATP1B1 ATP23 ATP2A2 ATP5F1A ATP5F1C ATP5F1D ATP5MC1 ATP5MC2 ATP5MC3 ATP5ME ATP5MF ATP5MG ATP5MJ ATP5MK ATP5PD ATP5PF ATP5PO ATP6V0E2 AURKAIP1 AZGP1 B3GALNT1 B3GALT2 B3GNT7 B4GALNT3 B4GALT6 B4GAT1 BATF2 BBS9 BCAS2 BCAT2 BCHE BCKDHB BCL11A BCO2 BDH1 BEX4 BIRC3 BLM BLVRA BMP5 BMP7 BMPR1B BNIP3 BOLA3 BPGM BSG BSPRY C1QL1 C1orf105 C3 C5orf15 C6 CA14 CACNA2D3 CACNB2 CACYBP CADM2 CALCOCO2 CAMK2A CAP2 CAPN10 CAPS2 CARNMT1 CBLB CCDC141 CCDC28B CCDC40 CCDC91 CCL11 CCNJL CD38 CD58 CD5L CD69 CDC7 CDCA2 CDIN1 CDS1 CEACAM1 CEP70 CEP85L CETP CFAP77 CFD CFTR CHAC2 CHADL CHCHD10 CHDH CHGB CHL1 CHORDC1 CHPT1 CHRDL2 CHRM2 CHST7 CIART CIMAP1B CIMAP3 CISD2 CKAP4 CKB CKM CKMT2 CLCN3 CLCN4 CLDN12 CLGN CLIP4 CLTRN CMBL CMC1 CMSS1 CNGB3 CNTNAP3 COL27A1 COL28A1 COL4A6 COL7A1 COLEC10 COPS5 COPS9 COQ10A COQ2 COQ3 COQ8A COQ9 CORIN COX17 COX4I1 COX5A COX5B COX6A2 COX6B1 COX7A1 COX7B COX7C COXFA4 CPNE3 CPNE4 CPNE5 CPTP CRPPA CRY2 CSGALNACT1 CXADR CXCL1 CXXC4 CYB5A CYC1 CYCS CYP4V2 DAPK2 DBI DBNDD2 DCXR DECR1 DENND4B DHRS7C DIRAS1 DIRAS3 DNAAF2 DNAJC11 DNAJC19 DNAJC25 DNAJC28 DPCD DPF3 DPH6 DPY19L2 DTWD2 DUOX2 DUS4L DUSP19 DUSP5 DYNC1I1 DYNC2I2 E2F5 EBP ECH1 ECHDC3 ECHS1 ECI2 ECSIT EEFSEC EFHC2 EFL1 EGF EHF EHHADH EIF2B3 EMILIN2 EML1 ENDOG ENO3 ENOSF1 ENPP5 ENTPD6 EPDR1 EPHX2 EPM2AIP1 ERAL1 ERBB3 ESRRA ESRRG ETFB ETFDH ETFRF1 ETNPPL EXPH5 F5 F8 FABP2 FABP5 FAHD1 FAHD2B FAIM2 FAM162A FAM219B FAM222A FAM227B FAM76A FAM78A FAM81A FAM81B FANCL FAR2 FASTKD1 FASTKD2 FBXL17 FBXW7 FCN3 FDX1 FER1L6 FGF12 FGF18 FGF5 FGF7 FHIT FHL2 FITM1 FITM2 FKBP3 FOXD3 FPGT-TNNI3K FRK FRMPD1 FSD2 FUNDC1 FUNDC2 FXN FZD5 G0S2 GADD45GIP1 GALNT16 GAMT GAREM1 GATB GBA2 GCAT GCDH GCNT2 GCOM1 GCSH GET1 GIN1 GJA3 GJD3 GK GKAP1 GLCCI1 GLMN GLO1 GLRX2 GLRX5 GNMT GON7 GOT1 GPAT2 GPC5 GPD1L GPD2 GPI GPN3 GPR155 GPR157 GPT GPT2 GRAMD1B GRB14 GRIK2 GRIN3A GRK5 GRM8 GRPEL1 GSS GTF3C6 GTPBP8 GZF1 HACL2 HADH HADHB HAS2 HAX1 HDHD3 HEY2 HHATL HIBADH HIBCH HIGD1A HINT1 HMBS HMGN3 HMOX2 HOOK1 HPR HRC HSD17B10 HSD17B12 HSD17B4 HSDL1 HSDL2 HSF2 HSPA4L HSPA9 HSPB3 HSPB7 IDH1 IDH2 IDH3B IDO1 IFRD2 IFT70A IFT74 IFT81 IL1RAPL1 IL20RA IMMP2L IMPA2 INTS8 IRX3 IRX4 ISCA2 ITGB1BP2 IZUMO4 JMJD7-PLA2G4B KBTBD13 KCND3 KCNIP2 KCNJ12 KCNJ5 KCNJ8 KCNN2 KCNT1 KCTD9 KGD4 KIF21A KIF3A KIFC2 KLHL31 KLHL32 KLHL41 KLHL7 KLKB1 KRT8 KTN1 KY L2HGDH LACTB LACTB2 LAPTM4A LAPTM4B LARGE1 LBH LCLAT1 LDB3 LDHA LDHB LDHD LGALS3 LGALS3BP LIPG LMAN2L LMOD3 LPAR3 LPAR5 LPCAT3 LPCAT4 LRMDA LRP2BP LRRC2 LRRC39 LRRC52 LRRC7 LRRC73 LRRFIP2 LRRN3 LRRTM4 LRSAM1 LYRM1 LYRM7 MAD2L1BP MAGT1 MALSU1 MALT1 MAMDC4 MAOB MAP10 MAPKAPK3 MARCHF11 MARK3 MARS2 MB MBLAC2 MBOAT1 MCCC2 MCEE MCRIP2 MCTP2 MDH1 MDH2 ME3 MED25 MEI4 MEIS1 MEIS2 METTL15 METTL17 METTL21A MFHAS1 MFN1 MGAT4C MGST1 MIA2 MICU2 MID1IP1 MIMS1 MIX23 MLF1 MLIP MLXIPL MMACHC MMP15 MMUT MOB1B MOB4 MPC1 MPDU1 MPI MPPED2 MRPL1 MRPL12 MRPL13 MRPL21 MRPL24 MRPL39 MRPL41 MRPL47 MRPL48 MRPL50 MRPL51 MRPL52 MRPS15 MRPS17 MRPS18C MRPS30 MRPS31 MRPS35 MRPS9 MRS2 MTERF3 MTHFR MTIF3 MTRF1 MTSS2 MTTP MTX2 MUC3A MYBPC3 MYH7B MYL3 MYLK3 MYO7B MYOZ2 MYZAP MZT2A MZT2B NAA15 NAA38 NACAD NADK2 NALCN NANS NARS2 NAV1 NCEH1 NDFIP2 NDRG4 NDUFA1 NDUFA12 NDUFA13 NDUFA2 NDUFA5 NDUFA6 NDUFA8 NDUFA9 NDUFAB1 NDUFAF1 NDUFAF2 NDUFAF4 NDUFAF6 NDUFB1 NDUFB10 NDUFB11 NDUFB2 NDUFB3 NDUFB4 NDUFB5 NDUFB6 NDUFB9 NDUFC1 NDUFC2 NDUFS1 NDUFS2 NDUFS3 NDUFS4 NDUFS6 NDUFS7 NDUFS8 NDUFV2 NDUFV3 NEBL NECAB1 NECTIN1 NEK10 NFU1 NFXL1 NGLY1 NHLRC2 NINL NIPSNAP3B NKX2-5 NOAZFP NOP58 NOXA1 NPPC NR4A3 NSDHL NSG1 NT5DC1 NT5M NTHL1 NUDT16L1 NUDT4 NUDT8 NUP35 OCIAD1 OLA1 OMA1 OPLAH OTOGL P2RY2 PACRG PAIP2B PAK1IP1 PAQR9 PARVB PCCA PCDHGA1 PCDHGA10 PCDHGA6 PCDHGA8 PCDHGB3 PCDHGC4 PCDHGC5 PDCD5 PDE11A PDE3A PDE4D PDHA1 PDHB PDHX PDLIM5 PDPN PDZRN3 PEBP1 PEBP4 PECR PERM1 PEX11A PFKM PGBD4 PHACTR1 PHACTR3 PHKA2 PHPT1 PHYH PICK1 PIGU PIP5K1B PKDCC PKM PLA2G4F PLCL1 PLCL2 PLCXD3 PLD6 PLEKHA7 PLEKHH1 PLGRKT PLIN4 PLIN5 PLN PLXNB1 PMP2 PMVK POLR3G POMC POPDC1 POPDC2 PPAT PPIF PPIG PPIL1 PPIL6 PPM1J PPM1K PPP1R12B PPP1R12C PPP1R14C PPP1R16A PPP1R1A PPP1R1C PPP1R3A PPP2R3B PPP2R5A PPP2R5C PPTC7 PRDX5 PRDX6 PROB1 PROX1 PRRT4 PRXL2A PRXL2C PSD3 PSMD14 PSME2 PTBP2 PTDSS1 PTDSS2 PTER PTGES3L PTGR2 PTGR3 PTH1R PTP4A3 PTPN20 PXMP2 PYGM PYM1 QDPR QPRT QRSL1 RAB3A RAB9B RABGGTA RALA RALGPS2 RAMP1 RANBP6 RAP1GAP RAP1GAP2 RAPGEF4 RASGRP2 RAVER2 RBFOX1 RBIS RBKS RBM24 RBM28 RBX1 RDH14 REEP5 RET RETREG1 RFX2 RGN RGR RGS9BP RHAG RHOQ RHOT1 RIDA RIIAD1 RILP RIMKLA RIPOR3 RMI1 RNF150 RNF207 RNF43 RNLS ROGDI RPAP3 RPIA RPL21 RRAD RRP15 RTL8C RTN4IP1 RTN4RL1 RTRAF RWDD1 S1PR3 SACK1B SAMD10 SAR1B SCD SCLT1 SCN1A SCOC SCP2 SCUBE3 SDCBP SDHAF3 SDHAF4 SDHD SEC31B SELE SELENBP1 SELENOK SEMA4B SENP8 SERINC2 SERTM1 SGCA SGCD SGK1 SGPP2 SH3KBP1 SH3RF2 SIAE SKIDA1 SLC14A1 SLC16A1 SLC16A10 SLC16A7 SLC25A4 SLC27A4 SLC29A2 SLC2A4 SLC33A2 SLC36A2 SLC36A4 SLC38A1 SLC4A3 SLC4A4 SLC5A1 SLC7A2 SLC8A1 SLC9A6 SLC9A7 SLIRP SLITRK2 SLITRK6 SMARCA1 SMC2 SMCO1 SMCO4 SMDT1 SMIM26 SMIM30 SMPD1 SMTNL2 SMYD1 SNRNP25 SNRNP27 SNRNP48 SNU13 SOCS3 SORCS1 SPAG7 SPATA17 SPATA24 SPHKAP SPRYD7 SPTSSA SPX SREBF1 SRL SRPRB SSTR5 SSUH2 ST3GAL5 STARD4 STARD7 STEAP2 STEAP3 STK33 STRADB STRIP2 STXBP6 SUCLA2 SUCLG1 SUOX SVIP SYN1 SYPL2 SYT13 SYT2 TARS3 TATDN3 TAX1BP1 TBX3 TBX5 TCEA3 TCF24 TCIM TENT5C TESC TFAM TFB1M TFB2M TFRC TGFA THAP2 THEM6 THRSP TIFA TIGAR TIMM21 TIMM44 TIMM50 TIMM8B TIMMDC1 TKTL1 TLCD5 TMEM106C TMEM116 TMEM120A TMEM126A TMEM132B TMEM14B TMEM150C TMEM168 TMEM178A TMEM178B TMEM182 TMEM223 TMEM26 TMEM38B TMEM41B TMEM53 TMEM63B TMEM63C TMEM65 TMEM67 TMEM69 TMT1B TNFAIP8 TNFRSF19 TNNI3K TNNT2 TOGARAM2 TPMT TPPP2 TPRKB TRIM2 TRIM69 TRIT1 TRMT10C TRMT9B TRMU TRPM7 TRPT1 TSEN15 TSLP TSPAN11 TSPOAP1 TST TTLL1 TTYH2 TUBA3D TUBB4A TUBB4B TUBG1 UBR3 UBXN10 UCHL5 ULK3 UQCC2 UQCR10 UQCRB UQCRC1 UQCRFS1 UQCRHL USP10 USP2 USP51 USP54 UTP11 VASH2 VDAC1 VDAC2 VDAC3 VEGFD VRK2 VSNL1 VWA3A WARS1 WDR12 WFS1 WNK2 WNT5A ZBTB18 ZBTB43 ZC2HC1C ZDHHC11 ZDHHC23 ZMPSTE24 ZNF639 ZNF780B ZNF784 ZNF91

Column: mmc3.xlsx-A-HCM_down-regulation-gene_name
Caption: both A-HCM and P-HCM patients. The DEGs of the various phenotypes are listed in **Data S2**  Data S2. The differentially expressed genes of adult and pediatric hypertrophic cardiomyopathy/normal
Genes (1003): AAMDC AASDHPPT AASS ABAT ABCA5 ABCC5 ABCC9 ABCD3 ABHD10 ABHD14A ACAA2 ACACB ACADVL ACAP3 ACAT1 ACOT13 ACSF2 ACSL1 ACSL3 ADAM11 ADAM23 ADAMTS7 ADAMTSL4 ADCY4 ADCY6 ADCYAP1R1 ADGRD1 ADHFE1 ADK ADRB1 ADRB2 ADSS1 AFG1L AGK AGPAT3 AGTPBP1 AIFM1 AIG1 AK6 AKAP1 AKAP19 AKAP6 AKAP9 ALAS1 ALDH1L1 ALDH5A1 ALDH6A1 ALDH7A1 ALDOA ALDOC ALPK2 ALS2CL AMD1 ANK1 ANKRD18A ANKRD26 ANO5 APBB1 APOBEC2 APOO AQP4 AQP7 AR ARMC2 ART3 ASB10 ASB11 ASB15 ASB4 ASPSCR1 ASXL3 ATAD1 ATAD3A ATP1A3 ATP1B1 ATP23 ATP2A2 ATP5F1A ATP5F1C ATP5F1D ATP5MC1 ATP5MC2 ATP5MC3 ATP5ME ATP5MF ATP5MG ATP5MJ ATP5MK ATP5PD ATP5PF ATP5PO ATP6V0E2 AURKAIP1 AZGP1 B3GALNT1 B3GALT2 B3GNT7 B4GALNT3 B4GALT6 B4GAT1 BATF2 BBS9 BCAS2 BCAT2 BCHE BCKDHB BCL11A BCO2 BDH1 BEX4 BIRC3 BLM BLVRA BMP5 BMP7 BMPR1B BNIP3 BOLA3 BPGM BSG BSPRY C1QL1 C1orf105 C3 C5orf15 C6 CA14 CACNA2D3 CACNB2 CACYBP CADM2 CALCOCO2 CAMK2A CAP2 CAPN10 CAPS2 CARNMT1 CBLB CCDC141 CCDC28B CCDC40 CCDC91 CCL11 CCNJL CD38 CD58 CD5L CD69 CDC7 CDCA2 CDIN1 CDS1 CEACAM1 CEP70 CEP85L CETP CFAP77 CFD CFTR CHAC2 CHADL CHCHD10 CHDH CHGB CHL1 CHORDC1 CHPT1 CHRDL2 CHRM2 CHST7 CIART CIMAP1B CIMAP3 CISD2 CKAP4 CKB CKM CKMT2 CLCN3 CLCN4 CLDN12 CLGN CLIP4 CLTRN CMBL CMC1 CMSS1 CNGB3 CNTNAP3 COL27A1 COL28A1 COL4A6 COL7A1 COLEC10 COPS5 COPS9 COQ10A COQ2 COQ3 COQ8A COQ9 CORIN COX17 COX4I1 COX5A COX5B COX6A2 COX6B1 COX7A1 COX7B COX7C COXFA4 CPNE3 CPNE4 CPNE5 CPTP CRPPA CRY2 CSGALNACT1 CXADR CXCL1 CXXC4 CYB5A CYC1 CYCS CYP4V2 DAPK2 DBI DBNDD2 DCXR DECR1 DENND4B DHRS7C DIRAS1 DIRAS3 DNAAF2 DNAJC11 DNAJC19 DNAJC25 DNAJC28 DPCD DPF3 DPH6 DPY19L2 DTWD2 DUOX2 DUS4L DUSP19 DUSP5 DYNC1I1 DYNC2I2 E2F5 EBP ECH1 ECHDC3 ECHS1 ECI2 ECSIT EEFSEC EFHC2 EFL1 EGF EHF EHHADH EIF2B3 EMILIN2 EML1 ENDOG ENO3 ENOSF1 ENPP5 ENTPD6 EPDR1 EPHX2 EPM2AIP1 ERAL1 ERBB3 ESRRA ESRRG ETFB ETFDH ETFRF1 ETNPPL EXPH5 F5 F8 FABP2 FABP5 FAHD1 FAHD2B FAIM2 FAM162A FAM219B FAM222A FAM227B FAM76A FAM78A FAM81A FAM81B FANCL FAR2 FASTKD1 FASTKD2 FBXL17 FBXW7 FCN3 FDX1 FER1L6 FGF12 FGF18 FGF5 FGF7 FHIT FHL2 FITM1 FITM2 FKBP3 FOXD3 FPGT-TNNI3K FRK FRMPD1 FSD2 FUNDC1 FUNDC2 FXN FZD5 G0S2 GADD45GIP1 GALNT16 GAMT GAREM1 GATB GBA2 GCAT GCDH GCNT2 GCOM1 GCSH GET1 GIN1 GJA3 GJD3 GK GKAP1 GLCCI1 GLMN GLO1 GLRX2 GLRX5 GNMT GON7 GOT1 GPAT2 GPC5 GPD1L GPD2 GPI GPN3 GPR155 GPR157 GPT GPT2 GRAMD1B GRB14 GRIK2 GRIN3A GRK5 GRM8 GRPEL1 GSS GTF3C6 GTPBP8 GZF1 HACL2 HADH HADHB HAS2 HAX1 HDHD3 HEY2 HHATL HIBADH HIBCH HIGD1A HINT1 HMBS HMGN3 HMOX2 HOOK1 HPR HRC HSD17B10 HSD17B12 HSD17B4 HSDL1 HSDL2 HSF2 HSPA4L HSPA9 HSPB3 HSPB7 IDH1 IDH2 IDH3B IDO1 IFRD2 IFT70A IFT74 IFT81 IL1RAPL1 IL20RA IMMP2L IMPA2 INTS8 IRX3 IRX4 ISCA2 ITGB1BP2 IZUMO4 JMJD7-PLA2G4B KBTBD13 KCND3 KCNIP2 KCNJ12 KCNJ5 KCNJ8 KCNN2 KCNT1 KCTD9 KGD4 KIF21A KIF3A KIFC2 KLHL31 KLHL32 KLHL41 KLHL7 KLKB1 KRT8 KTN1 KY L2HGDH LACTB LACTB2 LAPTM4A LAPTM4B LARGE1 LBH LCLAT1 LDB3 LDHA LDHB LDHD LGALS3 LGALS3BP LIPG LMAN2L LMOD3 LPAR3 LPAR5 LPCAT3 LPCAT4 LRMDA LRP2BP LRRC2 LRRC39 LRRC52 LRRC7 LRRC73 LRRFIP2 LRRN3 LRRTM4 LRSAM1 LYRM1 LYRM7 MAD2L1BP MAGT1 MALSU1 MALT1 MAMDC4 MAOB MAP10 MAPKAPK3 MARCHF11 MARK3 MARS2 MB MBLAC2 MBOAT1 MCCC2 MCEE MCRIP2 MCTP2 MDH1 MDH2 ME3 MED25 MEI4 MEIS1 MEIS2 METTL15 METTL17 METTL21A MFHAS1 MFN1 MGAT4C MGST1 MIA2 MICU2 MID1IP1 MIMS1 MIX23 MLF1 MLIP MLXIPL MMACHC MMP15 MMUT MOB1B MOB4 MPC1 MPDU1 MPI MPPED2 MRPL1 MRPL12 MRPL13 MRPL21 MRPL24 MRPL39 MRPL41 MRPL47 MRPL48 MRPL50 MRPL51 MRPL52 MRPS15 MRPS17 MRPS18C MRPS30 MRPS31 MRPS35 MRPS9 MRS2 MT-CO2 MT-ND2 MT-ND3 MTERF3 MTHFR MTIF3 MTRF1 MTSS2 MTTP MTX2 MUC3A MYBPC3 MYH7B MYL3 MYLK3 MYO7B MYOZ2 MYZAP MZT2A MZT2B NAA15 NAA38 NACAD NADK2 NALCN NANS NARS2 NAV1 NCEH1 NDFIP2 NDRG4 NDUFA1 NDUFA12 NDUFA13 NDUFA2 NDUFA5 NDUFA6 NDUFA8 NDUFA9 NDUFAB1 NDUFAF1 NDUFAF2 NDUFAF4 NDUFAF6 NDUFB1 NDUFB10 NDUFB11 NDUFB2 NDUFB3 NDUFB4 NDUFB5 NDUFB6 NDUFB9 NDUFC1 NDUFC2 NDUFS1 NDUFS2 NDUFS3 NDUFS4 NDUFS6 NDUFS7 NDUFS8 NDUFV2 NDUFV3 NEBL NECAB1 NECTIN1 NEK10 NFU1 NFXL1 NGLY1 NHLRC2 NINL NIPSNAP3B NKX2-5 NOAZFP NOP58 NOXA1 NPPC NR4A3 NSDHL NSG1 NT5DC1 NT5M NTHL1 NUDT16L1 NUDT4 NUDT8 NUP35 OCIAD1 OLA1 OMA1 OPLAH OTOGL P2RY2 PACRG PAIP2B PAK1IP1 PAK6 PAQR9 PARVB PCCA PCDHGA1 PCDHGA10 PCDHGA6 PCDHGA8 PCDHGB3 PCDHGC4 PCDHGC5 PDCD5 PDE11A PDE3A PDE4D PDHA1 PDHB PDHX PDLIM5 PDPN PDZRN3 PEBP1 PEBP4 PECR PERM1 PEX11A PFKM PGBD4 PHACTR1 PHACTR3 PHKA2 PHPT1 PHYH PICK1 PIGU PIP5K1B PKDCC PKM PLA2G4F PLCL1 PLCL2 PLCXD3 PLD6 PLEKHA7 PLEKHH1 PLGRKT PLIN4 PLIN5 PLN PLXNB1 PMP2 PMVK POLR3G POMC POPDC1 POPDC2 PPAT PPIF PPIG PPIL1 PPIL6 PPM1J PPM1K PPP1R12B PPP1R12C PPP1R14C PPP1R16A PPP1R1A PPP1R1C PPP1R3A PPP2R3B PPP2R5A PPP2R5C PPTC7 PRDX5 PRDX6 PROB1 PROX1 PRRT4 PRXL2A PRXL2C PSD3 PSMD14 PSME2 PTBP2 PTDSS1 PTDSS2 PTER PTGES3L PTGR2 PTGR3 PTH1R PTP4A3 PTPN20 PXMP2 PYGM PYM1 QDPR QPRT QRSL1 RAB3A RAB9B RABGGTA RALA RALGPS2 RAMP1 RANBP6 RAP1GAP RAP1GAP2 RAPGEF4 RASGRP2 RAVER2 RBFOX1 RBIS RBKS RBM24 RBM28 RBX1 RDH14 REEP5 RET RETREG1 RFX2 RGN RGR RGS9BP RHAG RHOQ RHOT1 RIDA RIIAD1 RILP RIMKLA RIPOR3 RMI1 RNF150 RNF207 RNF43 RNLS ROGDI RPAP3 RPIA RPL21 RRAD RRP15 RTL8C RTN4IP1 RTN4RL1 RTRAF RWDD1 S1PR3 SACK1B SAMD10 SAR1B SCD SCLT1 SCN1A SCOC SCP2 SCUBE3 SDCBP SDHAF3 SDHAF4 SDHD SEC31B SELE SELENBP1 SELENOK SEMA4B SENP8 SERINC2 SERTM1 SGCA SGCD SGK1 SGPP2 SH3KBP1 SH3RF2 SIAE SKIDA1 SLC14A1 SLC16A1 SLC16A10 SLC16A7 SLC25A4 SLC27A4 SLC29A2 SLC2A4 SLC33A2 SLC36A2 SLC36A4 SLC38A1 SLC4A3 SLC4A4 SLC5A1 SLC7A2 SLC8A1 SLC9A6 SLC9A7 SLIRP SLITRK2 SLITRK6 SMARCA1 SMC2 SMCO1 SMCO4 SMDT1 SMIM26 SMIM30 SMPD1 SMTNL2 SMYD1 SNRNP25 SNRNP27 SNRNP48 SNU13 SOCS3 SORCS1 SPAG7 SPATA17 SPATA24 SPHKAP SPRYD7 SPTSSA SPX SREBF1 SRL SRPRB SSTR5 SSUH2 ST3GAL5 STARD4 STARD7 STEAP2 STEAP3 STK33 STRADB STRIP2 STXBP6 SUCLA2 SUCLG1 SUOX SVIP SYN1 SYPL2 SYT13 SYT2 TARS3 TATDN3 TAX1BP1 TBX3 TBX5 TCEA3 TCF24 TCIM TENT5C TESC TFAM TFB1M TFB2M TFRC TGFA THAP2 THEM6 THRSP TIFA TIGAR TIMM21 TIMM44 TIMM50 TIMM8B TIMMDC1 TKTL1 TLCD5 TMEM106C TMEM116 TMEM120A TMEM126A TMEM132B TMEM14B TMEM150C TMEM168 TMEM178A TMEM178B TMEM182 TMEM223 TMEM26 TMEM38B TMEM41B TMEM53 TMEM63B TMEM63C TMEM65 TMEM67 TMEM69 TMT1B TNFAIP8 TNFRSF19 TNNI3K TNNT2 TOGARAM2 TPMT TPPP2 TPRKB TRIM2 TRIM69 TRIT1 TRMT10C TRMT9B TRMU TRPM7 TRPT1 TSEN15 TSLP TSPAN11 TSPOAP1 TST TTLL1 TTYH2 TUBA3D TUBB4A TUBB4B TUBG1 UBR3 UBXN10 UCHL5 ULK3 UQCC2 UQCR10 UQCRB UQCRC1 UQCRFS1 UQCRHL USP10 USP2 USP51 USP54 UTP11 VASH2 VDAC1 VDAC2 VDAC3 VEGFD VRK2 VSNL1 VWA3A WARS1 WDR12 WFS1 WNK2 WNT5A ZBTB18 ZBTB43 ZC2HC1C ZDHHC11 ZDHHC23 ZMPSTE24 ZNF639 ZNF780B ZNF784 ZNF91
